Paper: PMC3639942
Gene lists read by software from the paper's tables and supplementary files (Rummagene). Names were converted to human gene symbols, whatever the organism studied; row order is not kept.

Column: pone.0062042.s004.docx-0-Symbol
Caption: Supplementary **Table S2**  List of genes selected for expression analysis by RT-qPCR. (DOCX)  Click here for additional data file
Genes (159): ADD3 AEBP1 AGT ARC ASCL1 B2M BCAN BMP2 C1QB CACNG4 CALCRL CBX3 CCL2 CCN1 CCN2 CCN3 CD99L2 CDKN3 CENPF CHI3L1 CITED1 CLEC2D CLU CNR1 COL4A2 COL6A1 COL6A3 CPE CRB1 CRTAC1 CRYAB CSDC2 DBI DCN DCX DDR1 DLL1 DLL3 DLL4 DPP6 DPYSL5 EBPL EDNRB EGFR EML4 ERBB2 FABP7 FN1 FSTL1 FTL FXYD6 GADD45A GLCCI1 GLUD1 GPM6B GRIA2 GYG2 HDAC4 HES1 HES2 HES6 HEY2 HLA-B IGF2 IGFBP1 IGFBP2 IGFBP3 IGFBP4 IGFBP5 IGFBP6 IGFBP7 IGFBPL1 IL33R ITPKB JAG1 JAG2 LAMB1 LFNG LGALS1 LGALS3 LIF LOX MAL2 MBP MCF2 MCM2 MET MFNG MGP MMP2 MMP9 MSTN NAMPT NCALD NOTCH2 NOTCH3 NOTCH4 NTRK2 NUDT10 OLFM1 OLIG1 OLIG2 PACSIN1 PCDHGA11 PHF21A PHLDA1 PHLPP1 PLAT PLEKHB1 PTBP1 PTPN13 PTPRO PTPRZ1 PTTG1 QKI RAB13 RAB26 RAN RFNG RGS4 RHOC RND2 RPLP1 RPS19 RPS3 RTN3 S100A4 S100A6 SATB1 SEMA4D SHC3 SLC1A3 SMC5 SNCA SNCB SOD2 SPARC SPARCL1 SYT1 SYT5 TFAP2B TFAP2C TFAP2D TFAP2E TGFBR1 THBS1 THBS2 THBS4 TIAM1 TIMP1 TOP2A TRIM2 VEGFA VIM VSNL1 YBX1 YES1 ZNF224 ZNF35

Column: pone.0062042.s007.docx-0-Gene_name; pone.0062042.s010.docx-0-Gene_symbol
Caption: and Supplementary **Table S5**  Comparison of gene expression in present data set and TCGA data set. (DOCX)  Click here for additional data file
Genes (13): AGT CALCRL CCL2 CHI3L1 CPE EGFR IGFBPL1 MBP OLFM1 PACSIN1 SNCA SOD2 TOP2A

Column: pone.0062042.s011.docx-0-Supplementary_table_S9_List_of_differentially_regulated_genes_between_high_risk_and_low_risk_patients_derived_from_TCGA_data_set_1
Caption: Supplementary **Table S9**  List of differentially regulated genes between high risk and low risk patients derived from TCGA data set. (DOCX)  Click here for additional data file
Genes (75): AIF1 ALDH1A3 ALOX5AP APOC1 APOC2 AQP9 BATF BCL2A1 BIRC3 C1RL C3 CASP1 CCL2 CCL20 CD33 CD52 CD53 CD69 CFD CHI3L2 CLDN23 CP CSTA CTSZ CXCL1 CXCL14 CXCL3 CXCL8 CXCR4 CYP1B1 DCX DENND2D EMP1 FAS FBP1 GNG4 HAMP HAVCR2 HSD11B1 IER3 IFI30 IL18 LGALS3 LY75 LYZ MAL MARCO MEX3A MS4A4A NAMPT NCF2 OSM PLAU PTX3 RAB34 RNASE2 S100A10 S100A11 S100A8 S100A9 SAA1 SAA2 SAMSN1 SERPINB1 SERPINE1 SLC31A2 SPOCD1 SPP1 SQOR SRGN TIMP1 TSLP UBD VDR ZFP36

Column: pone.0062042.s003.docx-0-GENE_NAME
Caption: Details of primers used for RT-qPCR. (DOCX)  Click here for additional data file
Genes (168): ADD3 AEBP1 AGPAT1 AGT AQP1 ARC ASCL1 ATP5MC1 B2M BCAN BMP2 C1QB CACNG4 CALCRL CBX3 CCL2 CCN1 CCN2 CCN3 CD99L2 CDKN3 CENPF CHI3L1 CITED1 CLEC2D CLU CNR1 COL4A2 COL6A1 COL6A3 CPE CRB1 CRTAC1 CRYAB CSDC2 DBI DCN DCX DDR1 DLL1 DLL3 DLL4 DPP6 DPYSL5 EBPL EDNRB EGFR EML4 ERBB2 FABP7 FN1 FSTL1 FTL FXYD6 GADD45A GJA1 GLCCI1 GLUD1 GPM6B GRIA2 GYG2 HDAC4 HES1 HES2 HES6 HEY2 HLA-B HMGN2 IGF2 IGFBP1 IGFBP2 IGFBP3 IGFBP4 IGFBP5 IGFBP6 IGFBP7 IGFBPL1 ITPKB JAG1 JAG2 LAMB1 LFNG LGALS1 LGALS3 LIF LOX MAL2 MBP MCF2 MCM2 MET MGP MMP2 MMP9 MSTN NAMPT NCALD NOTCH1 NOTCH2 NOTCH3 NOTCH4 NTRK2 NUDT10 OLFM1 OLIG1 OLIG2 PACSIN1 PCDHGA11 PHF21A PHLDA1 PHLPP1 PLAT PLEKHB1 PLEKHH2 PTBP1 PTPN13 PTPRO PTPRZ1 PTTG1 QKI RAB13 RAB26 RAN REEP5 RFNG RGS4 RHOC RND2 RPL35A RPLP1 RPS19 RPS3 RTN3 S100A4 S100A6 SATB1 SEMA4D SHC3 SLC1A3 SMC5 SNCA SNCB SOD2 SPARC SPARCL1 SYT1 SYT5 TFAP2A TFAP2B TFAP2C TFAP2D TFAP2E TGFBR1 THBS1 THBS2 THBS4 TIAM1 TIMP1 TOP2A TRIM9 VEGFA VIM VPS13D VSNL1 YBX1 YES1 ZNF224 ZNF35

Column: pone.0062042.s012.docx-0-Genes
Caption: Transcript levels of 14 genes in four glioma subtypes. (DOCX)  Click here for additional data file
Genes (14): AGT CALCRL CCL2 CHI3L1 CPE EGFR IGFBPL1 MBP MCF2 OLFM1 PACSIN1 SNCA SOD2 TOP2A
